Paper: PMC4038397
Source: Rummagene, which extracts columns of genes from supplementary tables. Genes are given as human symbols even where the study used another organism, and not in the table's order.

Column: v1.xml-Table_3-Analysis_II
Genes (19): BMP4 CBLC CCL20 CCR6 CDKL2 CDKN2A COL11A2 CYP11B1 DAB2IP FOXD2 KPNA1 LYPD3 PKDREJ SEMA3B SPDYA TMEM86B WFDC1 ZFP41 ZNF540

Column: v1.xml-Table_3-Unnamed_6
Genes (25): AKR1B1 CAPN2 CASP8 CD1B CDKN2A CFTR CR1 CYP11B1 DOCK2 EIF4B GK2 HLA-G HOXA9 INA INS IRAK3 LAMB3 MAP3K14 NPY PARVG PAX4 PRKCB RALGDS SPRR3 VIM
